Gene lists read by software from the paper's tables and supplementary files (Rummagene). Names were converted to human gene symbols, whatever the organism studied; row order is not kept.

Genes (13): CFAP298, DAW1, DNAAF11, DNAAF19, DNAAF3, DNAAF6, DNAAF8, DNAAF9, LRRC56, PIH1D1, PIH1D2, SPAG1, ZMYND10
Column: joces-138-264247.nxml-Table_1-Category

Genes (6): CFAP300, DNAAF1, DNAAF10, DNAAF2, DNAAF4, DNAAF5
Column: joces-138-264247.nxml-Table_1-Name

Paper: PMC12633730
